Paper: PMC7305295
Source: Rummagene, which extracts columns of genes from supplementary tables. Genes are given as human symbols even where the study used another organism, and not in the table's order.

Column: 13238_2020_728_MOESM5_ESM.xlsx-Upregulated_genes-GeneID; 13238_2020_728_MOESM5_ESM.xlsx-Upregulated_genes-Symbol
Caption: Supplementary material 5 (XLSX 62 kb)
Genes (158): ABCA4 ACTG2 ADAM12 ADAM33 ADAMTS14 ADAMTS4 AFAP1L2 ALPK2 ANK1 ANKRD18A ANKRD63 ARHGAP28 ASS1 ATP10A ATP1A2 ATP5F1E BDKRB2 BEGAIN C11orf96 C2orf66 CACNA1A CAMK2A CCN5 CD4 CDH3 CDH6 CELSR1 CFH CLCA2 CLDN2 CNTNAP3 CNTNAP3B COL3A1 COLEC12 CRHBP CRIP2 CRLF1 CSDC2 CSGALNACT1 CXCL1 CXCL6 CYP1B1 CYTL1 DAPK1 DCN DLK1 DLX5 DPYSL5 DRD4 ECHDC3 EGR1 EPHA7 EREG FAIM2 FIBCD1 FSCN2 GAP43 GASK1B GBP2 GGT5 GPRC5B GRIA1 ICAM5 IFITM10 IGFBP3 INHBB ISLR ITGB4 KCNK12 KLF4 KLRC2 LAMA5 LHX9 LMOD1 LMTK3 LRRC15 LRRC17 LSP1 LUM MAGEH1 MAN1C1 MCHR1 MUC20 MXRA8 MYOCD NLGN3 NR2F1 NR4A3 PABPC5 PCDHA10 PCDHB5 PCDHB8 PCDHB9 PCDHGB1 PCSK9 PDE6G PDGFRL PHKG1 PIEZO2 PITX2 PLEKHB1 PPL PPP1R1B PPP1R3C PRRT4 PRRX2 PTGER1 PTGES PTGIS PTH1R RASD1 RASD2 RGN RGS11 SAMD11 SCG2 SEMA3B SLC15A3 SLC45A1 SNAP25 SNED1 SOD3 SPOCK2 SPON2 SSC4D STAR STRA6 SULT1C2 SULT1C4 SULT4A1 SUSD2 SYNDIG1 SYT11 SYT12 SYTL1 SYTL5 TAFA5 TBX1 TEK TENM2 TFAP2C TMEM108 TMEM119 TMT1A TNFRSF1B TRPV2 USP51 VIT WNT9A WT1 ZFYVE28 ZNF354C ZNF429 ZNF471 ZNF585A ZNF585B ZNF619 ZNF626

Column: 13238_2020_728_MOESM5_ESM.xlsx-Downregulated_genes-GeneID
Caption: Supplementary material 5 (XLSX 62 kb)
Genes (82): A2M ADGRB3 ADGRL3 AMY2B ATP10D C1QTNF2 CADPS2 CCDC85A CCHCR1 CCN3 CD40 CFAP20DC CLEC11A CLNS1A CNTN1 CNTN3 CRYAB DCLK1 DIAPH2 E2F8 EPHB6 FHOD3 FRMPD3 GABRA3 GALNT14 GFRA2 GNGT2 GPR85 H1-0 HAS2 IL18R1 IL31RA IRF6 ITPRIPL1 JPH2 KDR KIF17 KISS1 KLHL13 LIPG LRATD1 MAGEE1 MAP2 MMP1 MPDU1 MTFR2 NKX2-5 NPIPA8 NRK NTNG1 NUDT15 OR2W3 PCDHGA11 PNPO PRKCZ PRKD1 PRSS12 PSG4 PTGFR PTPRB PWWP3B RELN SAMD15 SCN4B SERPINB2 SERPINB7 SHANK1 SHISA3 SIM2 SLC35F3 SLC44A5 SLITRK4 SP6 STOX2 SULT1B1 TGFA TMEM204 TNFSF9 TRIM58 WDR17 ZMAT1 ZNF501

Column: 13238_2020_728_MOESM5_ESM.xlsx-Downregulated_genes-Symbol
Caption: Supplementary material 5 (XLSX 62 kb)
Genes (81): A2M ADGRB3 ADGRL3 AMY2B ATP10D C1QTNF2 CADPS2 CCDC85A CCHCR1 CD40 CFAP20DC CLEC11A CLNS1A CNTN1 CNTN3 CRYAB DCLK1 DIAPH2 E2F8 EPHB6 FHOD3 FRMPD3 GABRA3 GALNT14 GFRA2 GNGT2 GPR85 H1-0 HAS2 IL18R1 IL31RA IRF6 ITPRIPL1 JPH2 KDR KIF17 KISS1 KLHL13 LIPG LRATD1 MAGEE1 MAP2 MMP1 MPDU1 MTFR2 NKX2-5 NPIPA8 NRK NTNG1 NUDT15 OR2W3 PCDHGA11 PNPO PRKCZ PRKD1 PRSS12 PSG4 PTGFR PTPRB PWWP3B RELN SAMD15 SCN4B SERPINB2 SERPINB7 SHANK1 SHISA3 SIM2 SLC35F3 SLC44A5 SLITRK4 SP6 STOX2 SULT1B1 TGFA TMEM204 TNFSF9 TRIM58 WDR17 ZMAT1 ZNF501
